Paper: PMC12393794
Source: Rummagene, which extracts columns of genes from supplementary tables. Genes are given as human symbols even where the study used another organism, and not in the table's order.

Column: v1.xml-Table_1-Unnamed_0
Genes (12): CASP9, CASP7, CASP8, CASP3, CASP14, CASP6, SCAF11, RIPK1, CASP12, RIPK3, CASP1, CASP2
